Paper: PMC8978672
Source: Rummagene, which extracts columns of genes from supplementary tables. Genes are given as human symbols even where the study used another organism, and not in the table's order.

Column: fpsyg-13-756472.nxml--Name
Caption: **Table 1**  Directors by age and selected awardsD1D2D3D4D5D6D7D8D9D10D11D12D13
Genes (7): ACKR2, CENPX, DIO2, DIO3, MAB21L3, UBA7, USE1
